Gene lists read by software from the paper's tables and supplementary files (Rummagene). Names were converted to human gene symbols, whatever the organism studied; row order is not kept.

Genes (25): ABCC4 ADAM28 AKAP3 CAMK2B CCND3 CIMIP2B CRYBA4 CTSF ENPP5 EPPIN GPX5 HMCN1 HSD17B6 LY6G5C MASP2 MB MUC15 PARP4 PLS1 PVALB RCN1 RNASE10 SLC1A5 SNCA WFDC8
Column: 12917_2021_Article_2907.nxml--Protein_symbol
Caption: Out of the total identified proteins between yak and cattleyak epididymis proteome; **2**  The top 30 up- regulated differentially abundant proteins (DAPs) between yak and cattleyak epididymisAKAP3LOC104976250BoLACRYBA4GPX5HMCN1SPINLW1PVALBCAMK2BRNASE10LY6G5CADAM28MBPLS1RCN1SLC1A5ENPP5WFDC8FAM166BCTSFMUC15PARP4HSD17B6CCND3SNCAABCC4MASP2

Paper: PMC8314601
